Paper: PMC6222674
Source: Rummagene, which extracts columns of genes from supplementary tables. Genes are given as human symbols even where the study used another organism, and not in the table's order.

Column: molecules-23-02001.nxml--Gene_Symbol
Caption: SLC superfamilies in the 0.1% G3 PAMAM dendrimer cell lines and control cell lines. **Table 3**  The gene list that represents the fold change on genes encoding solute carrier (SLC) and ATP-binding cassette (ABC) proteins in response to the 0.1% G3 PAMAM dendrimer. NS: not significantABCA3ABCA8ABCB4ABCB6ABCG2
Genes (22): SLC22A2, SLC2A10, SLC22A1, SLC7A3, SLC7A11, SLC22A3, SLC3A2, SLC40A1, SLC1A4, SLC2A8, SLC1A1, SLC35F2, SLC12A9, SLC20A2, SLC12A1, SLC7A2, SLC1A5, SLC16A10, SLC16A4, SLC6A1, SLC2A14, SLC7A8

Column: molecules-23-02001.nxml--Gene_Symbol_1
Genes (5): ABCB6, ABCG2, ABCB4, ABCA3, ABCA8
